Paper: PMC8275175
Source: Rummagene, which extracts columns of genes from supplementary tables. Genes are given as human symbols even where the study used another organism, and not in the table's order.

Column: pgpm-14-767.nxml--Target
Caption: CytoHubba plugin, including ACTB, PTPRC, ACTR2, FYB, STAT1, ETS1, IL7R, IKZF1, FGL2, and CTSS (**Table 4**)  The Rank of Hub Genes in the PPI Network of DEGsP-valueACTBPTPRCACTR2FYBSTAT1ETS1IL7RIKZF1FGL2CTSS
Genes (11): ACTR2, ETS1, IKZF1, PTPRC, CTSS, ACTB, GAPDH, IL7R, FYB1, STAT1, FGL2

Column: pgpm-14-767.nxml--Name
Genes (10): CTSS, FYB1, ACTB, ETS1, FGL2, ACTR2, IL7R, IKZF1, STAT1, PTPRC
